Paper: PMC12769544
Source: Rummagene, which extracts columns of genes from supplementary tables. Genes are given as human symbols even where the study used another organism, and not in the table's order.

Column: 41598_2025_Article_29876.nxml-Table_2-Gene
Genes (9): CLIC3, FCGR3A, GNLY, GZMB, IL2RB, KLRD1, KLRF1, MYOM2, SPON2

Column: 41598_2025_Article_29876.nxml-Table_2-Alias
Genes (7): GNLY, IL2RB, KLRD1, KLRF1, MYOM2, SPON2, TRD
